Source: Rummagene, which extracts columns of genes from supplementary tables. Genes are given as human symbols even where the study used another organism, and not in the table's order.

Genes (25): ANKRD36B, ARL6IP1, ATXN7, BRD2, CLDND1, CREBBP, CTNNA1, EEF2K, ETFA, FADS1, KMT2A, MANF, MITF, MRPS27, ODC1, PEX19, PTP4A1, RAB29, RADX, RANBP10, SBF2, SET, VPS13A, WDR7, ZNF573
Column: ol-14-06-7055.nxml--Gene_symbol
Caption: and 34 genes were upregulated and downregulated in ALDHbr cells, respectively (Tables I and **II**)  Characteristics of downregulated known genes in aldehyde dehydrogenase-positive subpopulation cellsLOC736141CLDND1ANKRD36BCTNNA1ETFARAB7L1WAPAL/WAPLKIAA0101/PAFRANBP10MRPS27VPS13ASBF2MTRNR2L2MTRNR2L8WDR7LOC745921ODC1ATXN7ZNF573BRD2LOC743143SETPEX19MITFFADS1PTP4A1CXorf57CREBBPMANFARL6IP1RN18S1EEF2KMLLLOC100426362

Paper: PMC5754908
